Paper: PMC10560754
Source: Rummagene, which extracts columns of genes from supplementary tables. Genes are given as human symbols even where the study used another organism, and not in the table's order.

Column: fimmu-14-1213560.nxml--Comparator
Caption: diagnosis or progression, PGF or GGF showed significantly dysregulated immunobiology ( Figures 2A–D ; **Table 1**)  Multivariate analysis of significant changes in protein expression vs. normal controlAA_DXCD66bSTINGARG1CD45PRS100BMART1Her2Ki-67CD163FAP-alphaBeta-2-microglobulinGZMBB7-H3ICOSFibronectinBcl-2CD14CD40EpCAMCD68AA_PROGVISTAPGFIDO1PTENNY-ESO-1Tim-3CD45ROHLA-DRGGFCD44CD11c
Genes (20): PTEN CD276 CD44 HAVCR2 CEACAM8 S100B ARG1 VSIR CD14 IDO1 BCL2 CD68 CD163 STING1 PTPRC GZMB CD40 PGF NRG1 ICOS

Column: DataSheet_1.docx-3-Specificity
Caption: the Declaration of Helsinki. Clinical data were obtained from review of patient records ( **Supplementary Table S1**)  Click here for additional data file
Genes (17): CEACAM8 CD19 NCAM1 CD14 VSIR ICOS CCR7 SELL STING1 IL7R CD8A IL3RA FUT4 CD33 CD163 CD274 HAVCR2
